Paper: PMC11905693
Source: Rummagene, which extracts columns of genes from supplementary tables. Genes are given as human symbols even where the study used another organism, and not in the table's order.

Column: 12864_2025_11422_MOESM1_ESM.docx-0-Gene_Symbol
Genes (48): AFG2B, AFP, AMPD1, ANKRD52, ANLN, ATP7B, BTBD2, CCDC28B, CMYA5, CP, CREBZF, EFCAB14, EML5, ERG28, GUCA1B, IGSF21, JCHAIN, JPH1, LENG1, NEB, NEXN, NT5C1A, PAQR4, PAXX, PHEX, PHKA1, PIAS4, PLPP2, PPP1R3A, PREX2, RFXANK, RORA, RORB, SERPINB5, SHISA8, SLC4A10, SNX25, SOX6, SS18L1, TRDN, TRIM72, TTBK2, TXLNB, UHMK1, UXT, VAMP1, VAX2, ZMIZ2
